Gene lists read by software from the paper's tables and supplementary files (Rummagene). Names were converted to human gene symbols, whatever the organism studied; row order is not kept.

Genes (86): AKNAD1, ARHGEF37, ARMC8, ATF7, BBIP1, BCL2, BORCS8, BRMS1L, CLN8, CPA3, CPEB4, CRLS1, DDIAS, DUSP3, EIF1AX, EIF3A, FTH1, GART, GATAD2A, HEXIM1, HNRNPDL, HUWE1, IGSF9, KHDC1L, KLHL29, KLHL34, KSR2, MAGOHB, MAP3K8, MCAM, MED12, MEF2D, MYCL, NAMPT, NBEA, NCOA5, NDUFAF8, NDUFV3, NRL, OR10A5, OTUB2, OTUD5, PATL1, PITX2, PRCC, PRKAR2A, PROSER2, PSORS1C2, PTP4A2, PXMP4, RAC1, RPRD2, SEMA5A, SENP5, SHROOM3, SKP2, SLC26A3, SLC44A2, SLC7A6, SMARCE1, SOWAHC, SPTSSA, SRI, SRRM4, STX12, SUV39H1, SVIP, SYN2, SYNCRIP, TIMM17B, TM9SF3, TMEM132A, TMEM45B, TP53, TPD52, U2SURP, VAPA, VPS36, WDR70, YY1, ZBTB9, ZNF133, ZNF253, ZNF384, ZRANB1, ZSWIM3
Column: 10549_2025_7647_MOESM1_ESM.docx-0-Gene_Symbol

Paper: PMC12006266
